Paper: PMC11955266
Source: Rummagene, which extracts columns of genes from supplementary tables. Genes are given as human symbols even where the study used another organism, and not in the table's order.

Column: mmc4.xlsx-List_of_DEGs-Unnamed_1
Genes (225): RUMY1, LOXHD1, CACNA1I, ESRP1, CDH8, STEAP1, FANCE, ACACB, MYEOV, HAP1, PBK, CKS1B, POU3F2, QRFPR, GFRA2, RUNX3, PKP1, PHOSPHO1, ARHGAP31, SIRPA, CCK, TM6SF1, CDC25C, NBPF3, MYOM2, IFRD2, LBH, CFAP107, RNF182, ARHGAP19, CER1, CAV1, RHOH, STEAP1B, OLFM2, RUMY2, PRR11, ADGRG7, GCNT4, BIRC5, SV2B, FLRT2, SYCP1, CAMK1G, CDKN3, DDIT3, CCND1, STC2, JPH1, CSPG5, PARM1, UHMK1, NIBAN1, CHAC1, MBD3L3, FAM181B, GRB10, PRR5L, GRK5, ATP1A3, CFDP1, RUMY3, ALPL, DSC1, CYP4F22, PCK2, KCNN1, PXN, SH2B3, MAP2K6, MAPT, OR4E2, NGEF, FEZF1, EPB41, TMEM268, NR0B1, ALDH1L2, KCNQ5, PAPPA, SEMA3C, FCGRT, BCL6, DCHS2, DCDC2, LONP1, SLC7A5, EIF4EBP1, MRPL58, GRM2, KRT10, SLC38A4, RUMY4, NPY1R, DHCR7, APCDD1, PADI2, KIF14, SCNN1G, GRP, TRIB3, H3C15, NSG2, PCDH8, STEAP2, SLC38A5, NTN4, ASNS, GALNT17, MKI67, IL2RG, CBX4, ERFE, SEL1L3, IL1RAP, CLEC11A, FOXM1, PCSK2, KMO, UBE3D, TBC1D31, HS3ST4, GFPT1, KCNG1, KIF18A, SLC1A5, CENPE, SLC6A9, GRIK3, AMER2, MAB21L3, CEBPG, LRATD2, CLDN1, CARHSP1, MTHFD2, PSAT1, TRPM4, PTPN22, NEDD4, SESN2, DUSP26, SLC17A7, CYP24A1, SLC7A11, SLC43A1, C6, SGCG, SLC24A3, CWC27, DENND2C, UGT3A2, HSD17B2, MAT2A, LCP1, TMC5, CDCA5, PORCN, CLSTN2, IGSF21, PAQR5, UBE2C, HAX1, DESI1, SLC3A2, PAX7, VAV1, DAB1, LAMP3, SLC35F3, HOXD8, CDKL2, H2BC11, OLFML3, SLC43A3, DDIAS, YARS1, PPP1R1A, BCL11B, RCN3, CDH11, UBE2S, STK32B, SLC29A1, TOX2, SLC7A1, NGFR, HMMR, CSTA, RAP1GAP, TGFB1, GYG2, DLGAP1, LONRF1, TAFA5, GOT1, PRSS35, NEMP1, PPP1R15A, BEST1, SECISBP2, KRT17, RCOR1, PLK1, MRPL9, PTGER3, TMEM229A, NEK2, KIF2C, SLC1A4, CDC20, APELA, AIF1, SLITRK5, AKNA, ATAD2, SPX, PRKCB, RUBCNL, CDH12, H1-3, DBNDD2, CYP2S1, BARHL2, AARS1

Column: mmc4.xlsx-List_of_DEGs-Unnamed_2
Genes (204): ABCA5, ARHGAP19, FOXM1, PHOSPHO1, CDT1, HSD17B7, SH2B3, GRM2, SLC35F3, OSTM1, CDKN3, TGFB1, XRCC2, CEP55, POLA2, UBE2S, CCK, KIFC1, MBD3L4, CENPE, GFRA2, TICRR, RUBCNL, RAD51AP1, TRPM4, AMER2, PTGER3, ADGRG7, NEIL3, CDCA3, HAP1, ARHGEF39, PRSS35, DBNDD2, CKS1B, EBP, IL1RAP, DLGAP1, DAB1, YPEL5, CDCA5, RRM2, NTN4, E2F8, PADI2, OLFM2, SLC43A1, CLDN1, TMEM229A, APOH, SLC16A7, RUNX3, UBE2T, STK32B, RUMY1, BARHL2, PRR5L, INCENP, H1-4, RCN3, MYOM2, ORC1, FCGRT, CENPM, H1-5, CYP24A1, DCLRE1B, PKP2, CLSTN2, NRM, NR0B1, C1orf21, SCNN1G, RCOR1, HMGN5, RAP1GAP, FBXO43, EPB41, SGO1, CDCA2, ARL6IP6, ATP1A3, MBD3L3, AURKB, TCF19, GINS2, SV2B, KIF2C, CYP4F22, MBD3L2, SLITRK5, RUMY3, SYTL5, SLC25A10, H4C3, UHMK1, STEAP2, QRFPR, NRG1, CD83, FEZF1, CLDN12, CARHSP1, CDKL2, H1-3, BCL6, LOXHD1, STEAP1, KMO, ACACB, MRPL9, FANCE, NRN1, PBK, CDH12, E2F1, MBD3L5, CDC45, ATAD2, PPIF, CDCA7, MCUR1, CDC25A, SLC38A5, DDIAS, SLC29A2, MYBL2, SLC18B1, ETS2, JPH1, MAPT, CHAC2, RUMY4, DCHS2, ABHD3, ITPR3, BIRC5, MCM5, TOX2, ANP32E, H3C15, TMC5, XRCC3, GTSE1, AMN1, CENPI, CENPN, NDUFAF3, DUT, NEMP1, CDC20, PARM1, TRHDE, TK1, NUF2, GDAP1, ENPEP, PPP1R1A, PAX7, GCNT4, NPY1R, MCM2, CARNMT1, STEAP1B, PSMC3IP, H1-2, UBR7, DESI1, KIF14, KCNN1, DUSP26, GPN3, APELA, LBH, GRIK3, MAB21L3, PAQR5, CCNA2, NCAPH, HASPIN, E2F2, FLI1, NCAPG2, SPAG5, LAMTOR2, SEL1L3, PSRC1, DENND2C, GSTM4, PRC1, ZDHHC21, RUMY2, CENPW, BRCA2, CDC25C, H2BC14, POLE2, GAPT, CCNF, GINS1, NGFR, ERFE, RNF182, CDK2

Column: mmc4.xlsx-List_of_DEGs-Unnamed_3
Genes (168): DST, BOC, MAML2, DLX1, RGS2, KLHL4, EYA1, PCDH18, GAP43, FGFR2, SRGAP1, YPEL3, ATXN1, MANBA, LRIG3, NT5E, NID2, ZNF217, PRRX1, SH3BGRL3, ZFP36L1, TGFBR2, RHOBTB1, LRRC17, ARHGAP29, MECOM, FOXO1, TSPAN5, LOX, ARHGEF3, MMP2, RNF150, LPAR6, ATP9A, ATOSA, PLAT, PDE3A, DACH1, SOX4, SLC16A4, NRCAM, PCSK1, GPM6B, NREP, RND3, COL6A3, IL17RD, SNAI2, A2M, TSPAN12, ATP2B1, BCAR1, PLAU, ARHGAP42, SPARC, ARID5B, IGFBP7, GSN, PI15, PLXNC1, NEFM, LAPTM4B, MATN2, FNDC5, FRMD4A, TP53INP1, AMBN, SERTM1, TFPI2, VCAN, JAM2, PGF, PMP22, IL33, EHD2, NEUROD1, BEX1, PDGFRB, DCN, PNRC1, PHLDA1, LTBP1, SEMA3A, SPRY1, MXRA8, TENT5A, DNAI3, ARRDC4, RELL1, CHST11, WIPI1, SIDT2, CDH7, TDO2, POSTN, PDGFRA, PLK2, SESN3, PDE5A, SLC14A1, PEG10, ITPRID2, BGN, FABP4, APOE, SIPA1L2, GLIPR1, PCOLCE, MGP, MSX2, RCAN2, TGFBR1, CCL2, SCN9A, DSEL, MMP14, ENC1, DDAH1, DOCK5, SAT1, CD82, ATP1B1, CRYAB, TXNIP, PIK3R3, CXXC5, HEY1, ARSJ, NEFL, ADM, CDON, CAMK4, LRRN1, SLC26A7, LMO3, NDST4, SEMA6D, FABP5, ANKRD6, LOXL1, CHGB, GABRR1, GNAI1, CAPN5, SELENOP, CDKN1A, DKK1, GLI3, CMKLR1, DCBLD2, CSF1, DRAM1, SELENBP1, NID1, WWTR1, IGFBP5, TLE4, STC1, RAB31, ALDH1A1, CDC42EP3, RUNX2, DENND5B, SRPX2, COL6A1, CALCRL, TPM1, APLP2

Column: mmc4.xlsx-List_of_DEGs-Unnamed_4
Genes (204): RHOBTB1, LRRC17, NDST4, TRAF1, MEST, GSN, TENT5A, CD59, LOXL1, NID2, SERTM1, FNDC3B, TGFBR3, NQO1, PNRC1, FN1, HDAC9, EFEMP2, EHD2, SRPX2, NMNAT2, PLAT, NEFM, RCAN2, DOCK5, SPRY1, CRYAB, STC1, NKAIN1, SERPINE2, FBN1, ALDH1A1, MGP, PTH1R, FAIM2, PRND, MAPK10, ASS1, FGD1, ATP9A, MYOF, CABLES1, LAYN, NTM, NT5E, CTSO, CALD1, ARHGEF3, CRIM1, RBMS3, CCN1, TLE4, NKAIN2, ANKRD1, COTL1, PHLDA1, CCN2, CDH7, RHOB, RAI14, IL33, DENND5B, CYP3A5, OLFML2A, EMP1, RIN2, IFIT2, LMO7, SEMA3A, CST3, ZFP36L1, PLAU, ARHGAP29, MBNL2, HEY1, MAML2, IGFBP2, CSF1, JUN, ADGRG2, TGFBR1, FOSL2, MMP14, CXXC5, SYNPO, SAMD9, HMCN1, DAB2, SRGAP1, LMBR1L, TGFBR2, SEMA6C, GLI3, FLT1, MANBA, IL13RA1, ATP2B1, NEXN, CPA4, DLGAP4, SNAI2, UNC5B, TSPAN18, SERPINF1, MSX2, AKR1C3, MAN2A1, NID1, DLX2, ARID5B, TNC, EBF1, TPM1, ADM, FOXO1, TES, DST, ZFP36L2, CLIP3, GLIPR1, IFI6, SULF1, PLK2, FABP4, TNFRSF12A, LRP1, CHPF, DSEL, PMP22, VCL, RAB31, DNAI3, CDON, PCDH18, LGALS3BP, ATXN1, KDM5B, EPHA3, DYRK1B, PTX3, LTBP1, BCAR1, CAMK2D, PKIG, AFF1, DDAH1, MDK, COL5A1, FAM43A, ATOSA, DKK1, EGR1, NRCAM, PCSK1, NR1D2, DRAM1, LOX, IL1B, ZYX, BMP1, CD24, COL6A1, DLX1, TANC1, RUNX2, CXCL8, BGN, MMP1, RAB3B, FRMD4A, EPHA4, CPXM1, PCDH7, SERPINE1, QSOX1, LRIG3, LMO2, SPARC, EYA1, TP53INP1, IGFBP5, CCNG2, ERRFI1, TMSB4X, SIX1, MMP2, FAM167A, CCL2, ITPRID2, XKR4, IGFBP7, CAPN5, THBS1, CAMK2N1, PGF, COL5A2, PDE3A, SYDE2, SYNJ2, PI15, ATP1B1, S100A10, SLC16A4, WIPI1

Column: mmc4.xlsx-Overlap_Analysis-Unnamed_1
Genes (104): PBK, CYP4F22, MRPL9, RCN3, NEMP1, NGFR, FEZF1, CDH12, SLC43A1, MBD3L3, SLITRK5, LOXHD1, TOX2, CYP24A1, DBNDD2, NR0B1, TRPM4, KIF14, ATAD2, NPY1R, FCGRT, PAX7, SLC35F3, MAB21L3, BARHL2, CDC20, CDC25C, CKS1B, SH2B3, GRM2, ACACB, ARHGAP19, DUSP26, UHMK1, RUMY3, IL1RAP, CARHSP1, SV2B, MAPT, HAP1, DLGAP1, PADI2, DDIAS, STEAP1, EPB41, CLDN1, RUBCNL, DENND2C, SEL1L3, H1-3, ADGRG7, RAP1GAP, SCNN1G, TGFB1, RUMY4, OLFM2, ERFE, PHOSPHO1, PARM1, GCNT4, PRR5L, PTGER3, RUMY2, DAB1, CLSTN2, TMC5, SLC38A5, CENPE, ATP1A3, QRFPR, FANCE, GFRA2, KIF2C, DCHS2, PRSS35, H3C15, DESI1, KMO, STEAP2, STK32B, CDCA5, BCL6, MYOM2, FOXM1, PPP1R1A, RCOR1, STEAP1B, GRIK3, UBE2S, NTN4, RNF182, JPH1, TMEM229A, CDKN3, KCNN1, CDKL2, AMER2, PAQR5, APELA, BIRC5, LBH, RUMY1, CCK, RUNX3

Column: mmc4.xlsx-Overlap_Analysis-Unnamed_2
Genes (121): CHAC1, GRB10, CDH11, UBE2C, PCDH8, OLFML3, CLEC11A, GFPT1, H2BC11, BCL11B, GYG2, KRT17, SIRPA, MYEOV, PAPPA, GOT1, C6, SLC1A4, GRP, ALDH1L2, IL2RG, SECISBP2, SESN2, CAV1, HAX1, POU3F2, CFAP107, TRIB3, CBX4, CYP2S1, CWC27, TBC1D31, ARHGAP31, PORCN, SPX, PLK1, KRT10, OR4E2, STC2, YARS1, LONRF1, NBPF3, LRATD2, MAP2K6, CDH8, CCND1, LAMP3, FAM181B, HOXD8, HMMR, AKNA, KIF18A, MAT2A, SLC24A3, HSD17B2, SLC43A3, DDIT3, SYCP1, CEBPG, TM6SF1, FLRT2, ESRP1, SLC17A7, IGSF21, CSTA, NGEF, CSPG5, MRPL58, HS3ST4, PRKCB, SLC6A9, SLC3A2, GALNT17, SLC7A5, NIBAN1, SLC7A1, IFRD2, ASNS, MKI67, DSC1, DCDC2, APCDD1, SLC7A11, PPP1R15A, AIF1, NEDD4, DHCR7, PKP1, PXN, KCNQ5, KCNG1, PCSK2, AARS1, UBE3D, TAFA5, UGT3A2, SLC38A4, VAV1, CER1, NEK2, RHOH, TMEM268, GRK5, PSAT1, CAMK1G, CACNA1I, CFDP1, MTHFD2, PRR11, SLC1A5, SGCG, ALPL, SLC29A1, SEMA3C, LCP1, PCK2, BEST1, PTPN22, LONP1, EIF4EBP1, NSG2

Column: mmc4.xlsx-Overlap_Analysis-Unnamed_3
Genes (100): NRG1, TK1, NRN1, HSD17B7, INCENP, NEIL3, TRHDE, FBXO43, AURKB, NDUFAF3, CENPN, NCAPH, EBP, RAD51AP1, GPN3, MCM5, ETS2, BRCA2, CARNMT1, AMN1, E2F1, GAPT, SPAG5, RRM2, KIFC1, PRC1, MBD3L4, ARHGEF39, HMGN5, PPIF, GSTM4, SLC29A2, CENPM, CCNF, CCNA2, C1orf21, GINS1, PKP2, MYBL2, H1-4, ITPR3, ORC1, ENPEP, E2F2, PSMC3IP, H2BC14, ABCA5, GINS2, UBE2T, CDC45, SLC16A7, E2F8, SLC18B1, H4C3, XRCC3, CDC25A, CDCA2, OSTM1, APOH, SYTL5, NCAPG2, ANP32E, ARL6IP6, CDCA7, CDT1, DUT, XRCC2, DCLRE1B, MBD3L2, MCUR1, UBR7, HASPIN, CD83, GTSE1, POLA2, GDAP1, POLE2, NUF2, ABHD3, MBD3L5, NRM, TCF19, CENPI, YPEL5, CHAC2, PSRC1, TICRR, H1-5, CDCA3, SLC25A10, LAMTOR2, CENPW, MCM2, CDK2, CEP55, SGO1, ZDHHC21, H1-2, CLDN12, FLI1

Column: mmc4.xlsx-Overlap_Analysis-Unnamed_6
Genes (91): MMP2, NT5E, COL6A1, NEFM, IL33, NDST4, LTBP1, CDH7, ATP2B1, TLE4, DLX1, PCSK1, PLAU, GSN, EHD2, LOXL1, GLIPR1, TGFBR2, ARHGEF3, IGFBP7, LOX, SPARC, PI15, PLAT, ATP1B1, MMP14, CDON, SNAI2, DST, PCDH18, CRYAB, MSX2, PMP22, PHLDA1, DNAI3, SRPX2, FOXO1, ATXN1, WIPI1, CAPN5, FRMD4A, CCL2, TPM1, RHOBTB1, RUNX2, BGN, HEY1, DOCK5, SLC16A4, PLK2, ITPRID2, NRCAM, SRGAP1, TGFBR1, MAML2, NID2, ATP9A, ARID5B, TENT5A, ARHGAP29, DRAM1, STC1, MANBA, SEMA3A, DDAH1, GLI3, SPRY1, BCAR1, NID1, ALDH1A1, PDE3A, ZFP36L1, LRRC17, LRIG3, RCAN2, RAB31, ADM, FABP4, SERTM1, DENND5B, CSF1, IGFBP5, CXXC5, PNRC1, PGF, DKK1, ATOSA, TP53INP1, DSEL, MGP, EYA1

Column: mmc4.xlsx-Overlap_Analysis-Unnamed_7
Genes (77): PDGFRA, RELL1, SELENOP, JAM2, MATN2, ANKRD6, PRRX1, VCAN, BOC, APOE, BEX1, MECOM, MXRA8, IL17RD, SEMA6D, CAMK4, ENC1, KLHL4, WWTR1, SESN3, TSPAN5, SCN9A, CDC42EP3, YPEL3, LPAR6, CALCRL, COL6A3, ARHGAP42, NREP, A2M, GAP43, TDO2, LAPTM4B, CHST11, SIDT2, NEUROD1, PLXNC1, SAT1, DCN, SIPA1L2, PCOLCE, CHGB, ARRDC4, SH3BGRL3, AMBN, DACH1, SELENBP1, CD82, PIK3R3, PDE5A, SLC26A7, RNF150, GPM6B, FNDC5, GABRR1, APLP2, POSTN, TSPAN12, LRRN1, CMKLR1, DCBLD2, CDKN1A, TFPI2, ZNF217, PEG10, NEFL, GNAI1, FABP5, ARSJ, TXNIP, SOX4, FGFR2, SLC14A1, LMO3, RGS2, PDGFRB, RND3

Column: mmc4.xlsx-Overlap_Analysis-Unnamed_8
Genes (113): EFEMP2, COL5A2, KDM5B, FLT1, TSPAN18, NTM, NKAIN1, LMBR1L, IL1B, RBMS3, CCN2, CABLES1, EBF1, TANC1, NEXN, S100A10, CAMK2D, CCNG2, MEST, CLIP3, TES, CRIM1, PCDH7, COL5A1, TGFBR3, ASS1, FAIM2, EPHA4, DLGAP4, NMNAT2, MDK, SERPINF1, SYNJ2, THBS1, CHPF, CAMK2N1, CXCL8, VCL, TNC, LRP1, CYP3A5, AKR1C3, PKIG, IFIT2, SERPINE1, FGD1, FAM43A, CPA4, MMP1, SYDE2, MAN2A1, EPHA3, EGR1, QSOX1, DYRK1B, LAYN, SAMD9, SERPINE2, MAPK10, TRAF1, BMP1, LMO7, RIN2, NR1D2, ANKRD1, ERRFI1, SYNPO, PTX3, DLX2, EMP1, IGFBP2, FBN1, JUN, RHOB, IFI6, CCN1, DAB2, ADGRG2, CTSO, XKR4, LGALS3BP, RAB3B, ZYX, RAI14, UNC5B, FN1, SULF1, MYOF, FAM167A, IL13RA1, FNDC3B, CALD1, TNFRSF12A, NQO1, HMCN1, SIX1, MBNL2, PRND, FOSL2, AFF1, CST3, OLFML2A, NKAIN2, CD24, SEMA6C, ZFP36L2, TMSB4X, CPXM1, PTH1R, COTL1, HDAC9, CD59, LMO2
